Paper: PMC7592214
Source: Rummagene, which extracts columns of genes from supplementary tables. Genes are given as human symbols even where the study used another organism, and not in the table's order.

Column: JVI.01683-20-sd001.xlsx-DataSet_S2-DATASET_S2_Mean_SD_N_p-value_compared_to_RAG2_KO_and_Significance_Figure_2
Caption: Supplemental file 1
Genes (5): ACKR2, MAB21L3, UBA7, DIO3, DIO2
